Paper: PMC11920145
Gene lists read by software from the paper's tables and supplementary files (Rummagene). Names were converted to human gene symbols, whatever the organism studied; row order is not kept.

Column: Table2.xlsx-Supplementary_Table_2-Gene
Genes (116): AARS2, ACAD9, ACADM, ACADVL, AGL, ARG1, ATPAF2, AUH, BCS1L, BTD, COQ2, COQ8A, COX10, COX15, COX4I2, CPS1, CPT1A, CPT2, DARS2, DGUOK, DLD, EARS2, ETFA, ETFB, ETFDH, ETHE1, FARS2, FASTKD2, FBXL4, FH, FOXRED1, G6PC1, GAA, GBE1, GFM1, GYS1, GYS2, HADHA, HADHB, HARS2, HLCS, ISCU, IVD, KARS1, LMBRD1, LPIN1, LRPPRC, MARS2, MCCC1, MCCC2, MFN2, MGME1, MMAA, MMAB, MMACHC, MMUT, MPV17, MRPL44, MRPS16, MTFMT, MTRR, NARS2, NDUFA10, NDUFA11, NDUFA13, NDUFS1, NDUFS3, NDUFS4, NDUFS6, NDUFS8, NDUFV1, OPA1, OPA3, OTC, PC, PCCA, PCCB, PDHA1, PDHB, PDHX, PDP1, PDSS2, PFKM, PGAM2, PGM1, PHKA1, PHKB, PMM2, POLG, PYGL, PYGM, RARS2, RRM2B, SCO1, SCO2, SDHA, SDHB, SLC22A5, SLC25A13, SLC25A15, SLC25A19, SLC25A20, SLC25A3, SLC25A4, SLC37A4, SUCLG1, SURF1, TACO1, TCN2, TK2, TMEM70, TRMU, TSFM, TUSC3, TYMP, YARS2

Column: Table6.xlsx-Supplementary_Table_6-Gene
Genes (59): AARS2, ACADM, ACADVL, BTD, COX15, CPS1, CPT2, DGUOK, DLD, FBXL4, FOXRED1, G6PC1, GAA, GBE1, GFM1, GYS2, HADHA, HADHB, HLCS, IVD, LMBRD1, LPIN1, MCCC2, MFN2, MMACHC, MMUT, MPV17, MTFMT, NDUFS1, NDUFS4, NDUFS8, OPA1, PC, PCCA, PDHA1, PGAM2, PGM1, PHKB, PMM2, POLG, PYGL, PYGM, RARS2, SCO1, SCO2, SDHA, SLC22A5, SLC25A13, SLC25A15, SLC37A4, SUCLG1, SURF1, TK2, TMEM70, TRMU, TSFM, TWNK, TYMP, YARS2

Column: Table1.xlsx-Supplementary_Table_1-AARS2
Genes (18): ACAD9, ACADM, ACADVL, AGL, AIFM1, APTX, ARG1, ATP5F1A, ATP5F1E, ATPAF2, AUH, BCS1L, BTD, COQ2, COQ8A, COQ9, COX10, MTRFR

Column: Table1.xlsx-Supplementary_Table_1-COX15
Genes (19): COX4I2, COX6A1, COX6B1, CPS1, CPT1A, CPT2, DARS2, DGUOK, DLAT, DLD, DNAJC19, EARS2, ETFA, ETFB, ETFDH, ETHE1, FARS2, FASTKD2, FBXL4

Column: Table1.xlsx-Supplementary_Table_1-FH
Genes (19): FOXRED1, G6PC1, GAA, GBE1, GFM1, GFM2, GYS1, GYS2, HADHA, HADHB, HARS2, HLCS, ISCU, IVD, KARS1, LARS2, LMBRD1, LPIN1, LRPPRC

Column: Table1.xlsx-Supplementary_Table_1-MARS2
Genes (19): MCCC1, MCCC2, MFN2, MGME1, MMAA, MMAB, MMACHC, MMADHC, MMUT, MPI, MPV17, MRPL3, MRPL44, MRPS16, MTFMT, MTO1, MTRR, NAGS, NARS2

Column: Table1.xlsx-Supplementary_Table_1-NDUFA1
Genes (18): NDUFA10, NDUFA11, NDUFA13, NDUFA2, NDUFA8, NDUFAF1, NDUFAF2, NDUFAF4, NDUFS1, NDUFS2, NDUFS3, NDUFS4, NDUFS6, NDUFS7, NDUFS8, NDUFV1, NDUFV2, NUBPL

Column: Table1.xlsx-Supplementary_Table_1-OPA1
Genes (19): OPA3, OTC, PC, PCCA, PCCB, PDHA1, PDHB, PDHX, PDP1, PDSS1, PDSS2, PFKM, PGAM2, PGM1, PHKA1, PHKA2, PHKB, PHKG2, PMM2

Column: Table1.xlsx-Supplementary_Table_1-POLG
Genes (19): POLG2, PUS1, PYGL, PYGM, RARS2, RRM2B, SARS2, SCO1, SCO2, SDHA, SDHAF1, SDHB, SDHC, SDHD, SLC22A5, SLC25A13, SLC25A15, SLC25A19, SLC25A20

Column: Table1.xlsx-Supplementary_Table_1-SLC25A3
Genes (17): SLC25A4, SLC37A4, SUCLA2, SUCLG1, SURF1, TACO1, TCN2, TIMM8A, TK2, TMEM70, TRIT1, TRMU, TSFM, TUFM, TUSC3, TYMP, UQCRB

Column: Table5.xlsx-Supplementary_Table_5-Gene
Genes (37): DGUOK, FARS2, FH, G6PC1, GFM1, GYS1, HADHB, IVD, LPIN1, MCCC2, MFN2, MMACHC, MPV17, MRPL44, MTFMT, NDUFS1, NDUFS4, NDUFS6, OPA1, OPA3, OTC, PDHA1, PDHX, PHKB, PMM2, POLG, RRM2B, SDHA, SDHB, SLC25A4, SLC37A4, SUCLG1, SURF1, TK2, TMEM70, TWNK, TYMP
